Paper: PMC8705750
Gene lists read by software from the paper's tables and supplementary files (Rummagene). Names were converted to human gene symbols, whatever the organism studied; row order is not kept.

Column: life-11-01304.nxml--Human_Orthologue
Caption: ATGs, the autophagy step where they participate, and their molecular function are presented in **Table 1**  Yeast and human autophagy-related genesULK1/2ATG2A, ATG2BATG3ATG4A, ATG4BATG4CATG5BECN1ATG7GABARAPMAP1LC3C, MAP1LC3B2ATG9A, ATG9BATG10ATG12ATG13ATG14ATG16L1, ATG16L2RB1CC1WIPI2ATG101
Genes (13): WIPI2 ATG10 ATG14 ATG3 ATG12 GABARAP ATG7 RB1CC1 ATG5 BECN1 ATG101 ATG4C ATG13
